Source: Rummagene, which extracts columns of genes from supplementary tables. Genes are given as human symbols even where the study used another organism, and not in the table's order.

Genes (79): AEBP1, AGRN, AMBP, ANXA1, ANXA11, ANXA2, ANXA4, ANXA5, ANXA6, ANXA7, C1QB, C6orf58, CD109, CNTD1, CSPG4, CTSA, CTSG, DCN, ELN, ERVMER34-1, F13A1, FBLN1, FBLN5, FBN1, FGF1, FN1, GPC1, HCFC1, HMCN2, HRG, IGFBP2, IGFBP5, ITIH1, ITIH2, ITIH4, ITIH5, KNG1, LAMA2, LAMA4, LAMA5, LAMB1, LAMB2, LAMC1, LAMC3, LGI1, LGI3, LMAN1, LUM, MATN2, MMP14, MSH2, MT-CYB, NCAN, NID1, NID2, P4HA1, PGS1, PLOD3, POSTN, PRELP, PRSS3, PXDN, S100A6, S100B, SDC3, SERPINA1, SERPINA3, SERPINF1, SERPINF2, SLC25A6, SMOC1, SPON1, TGM2, THRB, TNXB, TYRP1, VCAN, VWA1, VWF
Column: mmc7.csv--Accession
Caption: Supplemental File S7

Paper: PMC8957055
